Source: Rummagene, which extracts columns of genes from supplementary tables. Genes are given as human symbols even where the study used another organism, and not in the table's order.

Genes (5): CADM1, CADM2, CADM3, CADM4, PVR
Column: 41598_2020_Article_66461.nxml--Protein
Caption: one of the most fundamental processes, indispensable for the development and maintenance of multicellular organisms**1**  List of alternate names of nectin family membersNecl-1Necl-2Necl-3Necl-4Necl-5Nectin-1Nectin-2Nectin-3Nectin-4

Paper: PMC7286890
